Source: Rummagene, which extracts columns of genes from supplementary tables. Genes are given as human symbols even where the study used another organism, and not in the table's order.

Genes (29): INTS11, LIMD1, HTRA1, FRG1, GSTCD, PPARD, CIB1, TMOD2, STK39, APOH, SIK3, CWF19L1, KNG1, NKTR, ITIH2, BRD9, EXOC4, APOA1, LTF, AFP, TRMT10C, C3, CFAP100, AHSG, C7, PNLIPRP3, ITIH4, GC, ATP7B
Column: 12885_2022_Article_9218.nxml--Gene_Symbol
Caption: LN229 cells after GnRH agonist treatment led to the identification of a total of 3**1**  List of 29 proteins differentially expressed proteins after GnRH agonist treatmentITIH2ITIH4SIK3AFPC3AHSGPNLIPRP3BRD9KNG1C7APOA1CFAP100GCTRMT10CATP7BLTFLIMD1CWF19L1EXOC4APOHTMOD2CIB1CPSF3LSTK39PPARDFRG1GSTCDNKTRHTRA1

Paper: PMC8812247
